Paper: PMC8940433 (part 3 of 3)
Gene lists read by software from the paper's tables and supplementary files (Rummagene). Names were converted to human gene symbols, whatever the organism studied; row order is not kept.

Column: Table5.XLSX-Table_S5-Unnamed_2
Caption: Click here for additional data file
Genes (206): UGT1A7 ITGB6 MMP7 PGPEP1 IGF2R MIF CTNNB1 SOD1 IGF2 MADCAM1 GSK3B IBSP IL10 TLR4 ADA CYP2D6 F8 SELP GPBAR1 IGF1R MTHFR ICAM1 HLA-G ALDH2 TNF DEPDC5 NAMPT AFP REL RASGRF2 AVPR1A F3 CALCA EDN1 ITGAV SERPINB3 AGT BTNL2 IL37 FNDC5 HP FST GAS6 SERPINE1 NRP1 SLC10A1 NAT2 ADIPOQ TM6SF2 EEF1A1 MBL2 TGFB1 LTBP1 ACE BCL2 ANGPTL4 MBOAT7 THPO NFE2L2 FGF2 BLVRA AGTR1 MAPK1 GCG ACY1 IGFBP1 RTN4 TNFRSF1B ANGPTL8 CYP2E1 IGFBP3 IGFBP2 TLR2 ELK3 CST3 EGF FN1 PRL CXCL8 STMN1 VEGFA GHRL GOLM1 SERPINA1 SYVN1 ESM1 SOCS1 ADIPOR1 AKT2 AFM HIF1A VWF RUNX3 IL31 PIN1 ANGPT2 FOXO3 PROC APOH TANK APOE AZIN1 CIITA FAM13A TSBP1 CFTR ALPL VCAM1 AXIN2 AQP2 IFITM3 TRPM5 CRP ORM2 ALB ORM1 NUF2 CDH1 APLN HSPA5 ADIPOR2 SPP1 TP53 KDR XRCC5 HFE MMP13 HLA-DQA1 LIPA PRLR HLA-DRB1 PLA2G2A IFNG RASSF1 CEL IL7 MAPK14 VDR ABHD5 SFRP2 PLIN2 B2M PHKA2 CAT NOS2 PCSK7 IL12RB2 GPC3 CLDN1 STAT3 ICOS AXL IGF1 GFER BMP7 ADAMTS13 IL6 EPAS1 AQP1 CLDN7 IL4 HGF ESR1 F2 IL22 RETN DKK1 MAPK3 ENG GSTP1 LEP UTS2 CTH IL1RN FGFR4 IL1B RBP4 SERPINF1 CXCL12 AREG HTATIP2 SERPINF2 TLR3 LCN2 SESN2 NOS3 PIAS3 CBX7 NOD2 KRT8 BGLAP RELA STAT4 CHI3L1 PNPLA3 CDKN2A GH1 NFKB1 ADH1B IL17A PGF MUC16 MMP1 SLC2A4 MMP3 IFNL3

Column: Table5.XLSX-Table_S5-Unnamed_3
Caption: Click here for additional data file
Genes (38): HLA-B PFKL SERPINA1 LEAP2 ALPL UTP4 PYGL APOB PRKCSH PKLR AGXT CPT1A KRT18 GLS2 FMO4 RINT1 ALG8 CDH16 TRMU LARS1 NBAS MARS1 LRP5 ARG1 SLC25A6 KRT8 DNAJB11 HADHA PHKG2 GYS2 RNASE2 FMO1 PHKB PHKA2 SEC63 CDH17 FABP1 COX7A2
